Gene lists read by software from the paper's tables and supplementary files (Rummagene). Names were converted to human gene symbols, whatever the organism studied; row order is not kept.

Genes (9): AS3MT, SOD1, SLC67A1, SIX6, DCAF6, DLG4, CDKAL1, USP34, UGT3A1
Column: oncotarget-08-85136-s003.xls-Sheet1-Unnamed_130
Caption: genes from our previous work [12], which merges GWAS cataolg and OMIM disease genes (**Supplementary Dataset 1**)

Genes (9): IL3, ACBD4, SLC67A1, KLF9, LSM1, SLC22A4, FOXM1, DNAH11, NKX2-3
Column: oncotarget-08-85136-s003.xls-Sheet1-Unnamed_131
Caption: genes from our previous work [12], which merges GWAS cataolg and OMIM disease genes (**Supplementary Dataset 1**)

Genes (8): TSG101, TNNI2, ACSL6, NSD3, ZNF169, ECI2, COQ7, ERGIC3
Column: oncotarget-08-85136-s003.xls-Sheet1-Unnamed_132
Caption: genes from our previous work [12], which merges GWAS cataolg and OMIM disease genes (**Supplementary Dataset 1**)

Genes (10): QPCTL, P4HA2, CACNA1A, NKAPL, PML, CDKN1C, GMPR, LSP1, EVI5, NQO2
Column: oncotarget-08-85136-s003.xls-Sheet1-Unnamed_133
Caption: genes from our previous work [12], which merges GWAS cataolg and OMIM disease genes (**Supplementary Dataset 1**)

Genes (10): NQO2, LRP2, ADAMTS10, CNTF, CNNM2, DNAJC27, SLC17A3, TSPAN18, FAM117B, PDLIM4
Column: oncotarget-08-85136-s003.xls-Sheet1-Unnamed_134
Caption: genes from our previous work [12], which merges GWAS cataolg and OMIM disease genes (**Supplementary Dataset 1**)

Genes (10): RAD54L, SKIC2, CUEDC2, BOD1, SLC22A4, CCDC68, GP2, LPXN, BRCA2, AIFM1
Column: oncotarget-08-85136-s003.xls-Sheet1-Unnamed_135
Caption: genes from our previous work [12], which merges GWAS cataolg and OMIM disease genes (**Supplementary Dataset 1**)

Genes (10): ZMIZ1, RAD54L, FRK, NOG, CD6, CYP17A1, UCHL1, NT5E, PAX6, BRCA2
Column: oncotarget-08-85136-s003.xls-Sheet1-Unnamed_136
Caption: genes from our previous work [12], which merges GWAS cataolg and OMIM disease genes (**Supplementary Dataset 1**)

Genes (9): GCKR, ZFP36L1, APP, SLC22A5, BRCA2, CD5, PM20D2, CSMD1, FBXL15
Column: oncotarget-08-85136-s003.xls-Sheet1-Unnamed_137
Caption: genes from our previous work [12], which merges GWAS cataolg and OMIM disease genes (**Supplementary Dataset 1**)

Genes (9): SLC22A1, YDJC, GPAM, PTGDR2, SLC17A1, TMEM212, CDH1, APOE, BRCA2
Column: oncotarget-08-85136-s003.xls-Sheet1-Unnamed_138
Caption: genes from our previous work [12], which merges GWAS cataolg and OMIM disease genes (**Supplementary Dataset 1**)

Genes (9): UBE2D1, BRCA2, MFAP3, PEX2, CDH1, A2M, GPR146, SLC17A3, AHR
Column: oncotarget-08-85136-s003.xls-Sheet1-Unnamed_139
Caption: genes from our previous work [12], which merges GWAS cataolg and OMIM disease genes (**Supplementary Dataset 1**)

Genes (11): SNCG, HBS1L, FADS1, ATG4C, BTN3A2, PSPH, CDH1, TYK2, INSR, PSD, GPC3
Column: oncotarget-08-85136-s003.xls-Sheet1-Unnamed_140
Caption: genes from our previous work [12], which merges GWAS cataolg and OMIM disease genes (**Supplementary Dataset 1**)

Genes (11): PRDX1, CDH1, FADS2, BTN2A2, RAD23B, CLIC4, HFE, GPC3, CYP3A5, SFXN2, ICAM1
Column: oncotarget-08-85136-s003.xls-Sheet1-Unnamed_141
Caption: genes from our previous work [12], which merges GWAS cataolg and OMIM disease genes (**Supplementary Dataset 1**)

Genes (10): BRCA2, TGFB2, ZCWPW1, PON1, ICAM3, SUFU, BTN3A1, ZNF804B, CCDC88B, GPC3
Column: oncotarget-08-85136-s003.xls-Sheet1-Unnamed_142
Caption: genes from our previous work [12], which merges GWAS cataolg and OMIM disease genes (**Supplementary Dataset 1**)

Genes (10): WT1, SLC68A1, TNFSF4, HMGCR, BRCA2, AKR1D1, H2AC11, RPS6KA4, RELA, EIF2AK3
Column: oncotarget-08-85136-s003.xls-Sheet1-Unnamed_143
Caption: genes from our previous work [12], which merges GWAS cataolg and OMIM disease genes (**Supplementary Dataset 1**)

Genes (11): H2BC11, HNF1A, TRIM8, BRCA2, MGAM, IL6, TNFSF11, APOBR, TRPT1, CPN1, WT1
Column: oncotarget-08-85136-s003.xls-Sheet1-Unnamed_144
Caption: genes from our previous work [12], which merges GWAS cataolg and OMIM disease genes (**Supplementary Dataset 1**)

Genes (9): WBP1L, HPR, SULT1A2, MDM2, THADA, BRCA2, RGN, PRSS16, FLRT1
Column: oncotarget-08-85136-s003.xls-Sheet1-Unnamed_145
Caption: genes from our previous work [12], which merges GWAS cataolg and OMIM disease genes (**Supplementary Dataset 1**)

Genes (10): MDM2, RELA, SMAD3, INSIG2, BIRC2, NAT2, CASP8, LTBP2, POM121L2, ATP5PO
Column: oncotarget-08-85136-s003.xls-Sheet1-Unnamed_146
Caption: genes from our previous work [12], which merges GWAS cataolg and OMIM disease genes (**Supplementary Dataset 1**)

Genes (11): IRF2BP2, RAD52, SLC22A5, POU6F2, MC4R, ATXN2L, FOSL1, ADRA1A, CASP8, ZNF184, BIRC3
Column: oncotarget-08-85136-s003.xls-Sheet1-Unnamed_147
Caption: genes from our previous work [12], which merges GWAS cataolg and OMIM disease genes (**Supplementary Dataset 1**)

Genes (11): IDO1, RTF1, IRF1, KCNK17, POU6F2, TUFM, TOP3B, CASP8, CTSW, MMP10, NRGN
Column: oncotarget-08-85136-s003.xls-Sheet1-Unnamed_148
Caption: genes from our previous work [12], which merges GWAS cataolg and OMIM disease genes (**Supplementary Dataset 1**)

Genes (11): POU6F2, NOTCH4, MTCH2, MMP20, ATM, LDLR, SNAI2, ERCC1, SLC38A9, SCAMP3, SNX32
Column: oncotarget-08-85136-s003.xls-Sheet1-Unnamed_149
Caption: genes from our previous work [12], which merges GWAS cataolg and OMIM disease genes (**Supplementary Dataset 1**)

Genes (8): LDLRAP1, ATM, MUC1, NDUFS3, ADHFE1, SIRT1, CXCR5, MMP27
Column: oncotarget-08-85136-s003.xls-Sheet1-Unnamed_150
Caption: genes from our previous work [12], which merges GWAS cataolg and OMIM disease genes (**Supplementary Dataset 1**)

Genes (7): LRPAP1, HDAC1, BORCS5, CELF1, OPLAH, MMP7, RTEL1
Column: oncotarget-08-85136-s003.xls-Sheet1-Unnamed_151
Caption: genes from our previous work [12], which merges GWAS cataolg and OMIM disease genes (**Supplementary Dataset 1**)

Genes (8): KCTD15, MMP8, DISC1, MAFB, LRRK2, BARD1, KYAT1, HSPA9
Column: oncotarget-08-85136-s003.xls-Sheet1-Unnamed_152
Caption: genes from our previous work [12], which merges GWAS cataolg and OMIM disease genes (**Supplementary Dataset 1**)

Genes (8): DNAJC27, CRAT, GPX1, TMEM123, MUC19, CHEK2, LPAR1, SLC2A4RG
Column: oncotarget-08-85136-s003.xls-Sheet1-Unnamed_153
Caption: genes from our previous work [12], which merges GWAS cataolg and OMIM disease genes (**Supplementary Dataset 1**)

Genes (9): MTARC1, DIP2C, VDR, YAP1, GSR, CHEK2, PTPN2, PPIF, IQCK
Column: oncotarget-08-85136-s003.xls-Sheet1-Unnamed_154
Caption: genes from our previous work [12], which merges GWAS cataolg and OMIM disease genes (**Supplementary Dataset 1**)

Genes (9): IFNG, SKOR1, CDS1, TBX5, AKT1, GSS, RAD51B, MYLIP, PRDX5
Column: oncotarget-08-85136-s003.xls-Sheet1-Unnamed_155
Caption: genes from our previous work [12], which merges GWAS cataolg and OMIM disease genes (**Supplementary Dataset 1**)

Genes (8): PDIA4, NAT2, GSTA4, ESRRA, SLC39A8, SLC16A9, IL26, CHEK2
Column: oncotarget-08-85136-s003.xls-Sheet1-Unnamed_156
Caption: genes from our previous work [12], which merges GWAS cataolg and OMIM disease genes (**Supplementary Dataset 1**)

Genes (9): NPC1L1, IL22, GSTP1, DDHD1, ADAM28, CHI3L1, HMMR, PRDM1, CYP2C9
Column: oncotarget-08-85136-s003.xls-Sheet1-Unnamed_157
Caption: genes from our previous work [12], which merges GWAS cataolg and OMIM disease genes (**Supplementary Dataset 1**)

Genes (10): GPR183, PLCL1, PALB2, CHI3L1, ERO1A, CYP2C8, MT-CO1, PCSK9, RPL5, HMGCR
Column: oncotarget-08-85136-s003.xls-Sheet1-Unnamed_158
Caption: genes from our previous work [12], which merges GWAS cataolg and OMIM disease genes (**Supplementary Dataset 1**)

Genes (9): CHI3L1, HSPD1, LINGO2, ALDH18A1, PALB2, PHC1, NKX2-3, GPR18, FERMT2
Column: oncotarget-08-85136-s003.xls-Sheet1-Unnamed_159
Caption: genes from our previous work [12], which merges GWAS cataolg and OMIM disease genes (**Supplementary Dataset 1**)

Genes (10): GNPNAT1, PCCB, A2ML1, NDFIP1, SCD, TMEM160, CHI3L1, ZFP36L1, HSPA1A, PALB2
Column: oncotarget-08-85136-s003.xls-Sheet1-Unnamed_160
Caption: genes from our previous work [12], which merges GWAS cataolg and OMIM disease genes (**Supplementary Dataset 1**)

Genes (10): GPR137C, COMT, VGLL2, ZC3H4, MUC19, FOS, PHB1, HSPA1B, PHLDB1, PAOX
Column: oncotarget-08-85136-s003.xls-Sheet1-Unnamed_161
Caption: genes from our previous work [12], which merges GWAS cataolg and OMIM disease genes (**Supplementary Dataset 1**)

Genes (10): PSMC6, STARD3NL, DRD3, RAD51, PLEC, LRP1B, HPS5, MLH3, LRRK2, PCMT1
Column: oncotarget-08-85136-s003.xls-Sheet1-Unnamed_162
Caption: genes from our previous work [12], which merges GWAS cataolg and OMIM disease genes (**Supplementary Dataset 1**)

Genes (9): ZPR1, DRD3, PPARA, PTBP2, RAD51, MTMR3, STYX, GPR65, MAPK8
Column: oncotarget-08-85136-s003.xls-Sheet1-Unnamed_163
Caption: genes from our previous work [12], which merges GWAS cataolg and OMIM disease genes (**Supplementary Dataset 1**)

Genes (10): MTIF3, PAH, YWHAZ, GALC, PXK, MST1, RAD51, TXNDC16, DRD3, TRIP11
Column: oncotarget-08-85136-s003.xls-Sheet1-Unnamed_164
Caption: genes from our previous work [12], which merges GWAS cataolg and OMIM disease genes (**Supplementary Dataset 1**)

Genes (10): WWC2, SH2B3, XRCC3, ACTN1, GPX1, PTK2B, RAB3GAP1, HTR2A, SMAD3, GTF3A
Column: oncotarget-08-85136-s003.xls-Sheet1-Unnamed_165
Caption: genes from our previous work [12], which merges GWAS cataolg and OMIM disease genes (**Supplementary Dataset 1**)

Genes (10): TUB, PTK2, CFAP251, RAF1, CEP120, XRCC3, RAD51B, CRTC3, BSN, MTHFR
Column: oncotarget-08-85136-s003.xls-Sheet1-Unnamed_166
Caption: genes from our previous work [12], which merges GWAS cataolg and OMIM disease genes (**Supplementary Dataset 1**)

Genes (10): ABCC4, MLX, SOCS1, IL7, ZFP36L1, NUDT3, RTN4R, ESR1, RHOD, SORT1
Column: oncotarget-08-85136-s003.xls-Sheet1-Unnamed_167
Caption: genes from our previous work [12], which merges GWAS cataolg and OMIM disease genes (**Supplementary Dataset 1**)

Genes (9): SOX17, HMGA1, RTN4R, SGPP1, TEAD1, ESR1, TAB1, MAPK14, LITAF
Column: oncotarget-08-85136-s003.xls-Sheet1-Unnamed_168
Caption: genes from our previous work [12], which merges GWAS cataolg and OMIM disease genes (**Supplementary Dataset 1**)

Genes (9): HEATR4, LMX1B, LTA, SPTY2D1, PRLR, SYN2, TLCD3A, FGFR1, RMI2
Column: oncotarget-08-85136-s003.xls-Sheet1-Unnamed_169
Caption: genes from our previous work [12], which merges GWAS cataolg and OMIM disease genes (**Supplementary Dataset 1**)

Genes (10): SP1, PRLR, CBX1, APOL2, PRKCB, PIP4K2B, GEMIN4, ST3GAL4, TNF, ASPG
Column: oncotarget-08-85136-s003.xls-Sheet1-Unnamed_170
Caption: genes from our previous work [12], which merges GWAS cataolg and OMIM disease genes (**Supplementary Dataset 1**)

Genes (10): GLOD4, PRLR, LST1, SMOX, TIMD4, APOL4, HTR1A, RABEP2, FLT1, IVD
Column: oncotarget-08-85136-s003.xls-Sheet1-Unnamed_171
Caption: genes from our previous work [12], which merges GWAS cataolg and OMIM disease genes (**Supplementary Dataset 1**)

Genes (8): LTB, TOM1, DAO, IL27, LACTB, NXN, PAPPA2, JUN
Column: oncotarget-08-85136-s003.xls-Sheet1-Unnamed_172
Caption: genes from our previous work [12], which merges GWAS cataolg and OMIM disease genes (**Supplementary Dataset 1**)

Genes (9): SCAPER, MED1, DAO, JAK2, LAMA2, MRM3, GFPT2, EIF3C, TOP1
Column: oncotarget-08-85136-s003.xls-Sheet1-Unnamed_173
Caption: genes from our previous work [12], which merges GWAS cataolg and OMIM disease genes (**Supplementary Dataset 1**)

Genes (9): RASAL2, VPS53, MAPK9, IRGM, SULT1A1, ANKRD13B, DAOA, ANPEP, UGT1A1
Column: oncotarget-08-85136-s003.xls-Sheet1-Unnamed_174
Caption: genes from our previous work [12], which merges GWAS cataolg and OMIM disease genes (**Supplementary Dataset 1**)

Genes (8): HOXB13, TRA2B, SULT1A2, MAPK3, IL2RA, DTL, VIM, NUBP2
Column: oncotarget-08-85136-s003.xls-Sheet1-Unnamed_175
Caption: genes from our previous work [12], which merges GWAS cataolg and OMIM disease genes (**Supplementary Dataset 1**)

Genes (9): CCDC3, DGKG, HMGB1, DTNBP1, NUPR1, PRAC1, CUBN, IL27, PDXDC1
Column: oncotarget-08-85136-s003.xls-Sheet1-Unnamed_176
Caption: genes from our previous work [12], which merges GWAS cataolg and OMIM disease genes (**Supplementary Dataset 1**)

Genes (9): DTNBP1, CCNA2, IRF8, SPOP, VLDLR, ATP2A1, SH2B1, C2CD4A, ABCC1
Column: oncotarget-08-85136-s003.xls-Sheet1-Unnamed_177
Caption: genes from our previous work [12], which merges GWAS cataolg and OMIM disease genes (**Supplementary Dataset 1**)

Genes (8): CHST8, ZNF652, HMGB2, EIF3C, ACSM5, CELSR2, CCL13, ZBTB24
Column: oncotarget-08-85136-s003.xls-Sheet1-Unnamed_178
Caption: genes from our previous work [12], which merges GWAS cataolg and OMIM disease genes (**Supplementary Dataset 1**)

Genes (8): MAP3K5, PSRC1, STK33, ACSM2A, ABI3, TREH, CCL2, LAT
Column: oncotarget-08-85136-s003.xls-Sheet1-Unnamed_179
Caption: genes from our previous work [12], which merges GWAS cataolg and OMIM disease genes (**Supplementary Dataset 1**)

Genes (8): CD19, B4GALNT2, DOCK7, CCL11, LIN28A, MEX3B, TAF1, SLC5A11
Column: oncotarget-08-85136-s003.xls-Sheet1-Unnamed_180
Caption: genes from our previous work [12], which merges GWAS cataolg and OMIM disease genes (**Supplementary Dataset 1**)

Genes (7): ANAPC4, PKN2, LMNB1, NCAN, IL18RAP, GOT2, IKZF3
Column: oncotarget-08-85136-s003.xls-Sheet1-Unnamed_181
Caption: genes from our previous work [12], which merges GWAS cataolg and OMIM disease genes (**Supplementary Dataset 1**)

Genes (7): SLC7A6, CFAP54, PBX4, ZNF652, GNGT2, SDHC, ZPBP2
Column: oncotarget-08-85136-s003.xls-Sheet1-Unnamed_182
Caption: genes from our previous work [12], which merges GWAS cataolg and OMIM disease genes (**Supplementary Dataset 1**)

Genes (8): IL18R1, PCDH15, NME2, HAVCR1, SLC7A5, IGF2BP1, GSDMB, FOXO4
Column: oncotarget-08-85136-s003.xls-Sheet1-Unnamed_183
Caption: genes from our previous work [12], which merges GWAS cataolg and OMIM disease genes (**Supplementary Dataset 1**)

Genes (8): PRKCZ, NGFR, HP, IL33R, RNF167, ORMDL3, HESX1, MGAT1
Column: oncotarget-08-85136-s003.xls-Sheet1-Unnamed_184
Caption: genes from our previous work [12], which merges GWAS cataolg and OMIM disease genes (**Supplementary Dataset 1**)

Genes (9): PIK3R1, AIF1, SLC13A5, PHB1, DHX38, SLC1A1, IL12B, GSDMA, BNC2
Column: oncotarget-08-85136-s003.xls-Sheet1-Unnamed_185
Caption: genes from our previous work [12], which merges GWAS cataolg and OMIM disease genes (**Supplementary Dataset 1**)

Genes (9): NUCB2, STAT3, ALOX12, NCR3, SLC1A1, VAMP3, PHOSPHO1, TOMM20, BSCL2
Column: oncotarget-08-85136-s003.xls-Sheet1-Unnamed_186
Caption: genes from our previous work [12], which merges GWAS cataolg and OMIM disease genes (**Supplementary Dataset 1**)

Genes (9): SLC1A1, FOLH1, MACO1, SALL3, AGPAT2, STAT5B, IL10, HTR2A, CCDC57
Column: oncotarget-08-85136-s003.xls-Sheet1-Unnamed_187
Caption: genes from our previous work [12], which merges GWAS cataolg and OMIM disease genes (**Supplementary Dataset 1**)

Genes (9): SERPINE2, STAT5A, BMI1, IL19, FUT2, SLC1A1, ATP9B, DTWD2, LIPG
Column: oncotarget-08-85136-s003.xls-Sheet1-Unnamed_188
Caption: genes from our previous work [12], which merges GWAS cataolg and OMIM disease genes (**Supplementary Dataset 1**)

Genes (9): MYLIP, IKZF1, GCDH, NRG1, ADRM1, TUBD1, THSD7B, TET2, EEF1A1
Column: oncotarget-08-85136-s003.xls-Sheet1-Unnamed_189
Caption: genes from our previous work [12], which merges GWAS cataolg and OMIM disease genes (**Supplementary Dataset 1**)

Genes (6): OSBPL7, TFAP2A, ISYNA1, RPS6KB1, ZPBP, KCNJ12
Column: oncotarget-08-85136-s003.xls-Sheet1-Unnamed_190
Caption: genes from our previous work [12], which merges GWAS cataolg and OMIM disease genes (**Supplementary Dataset 1**)

Genes (8): SLC7A9, HTR1D, BDNF, SMAD7, ZFP64, H4C3, FIGNL1, NRG1
Column: oncotarget-08-85136-s003.xls-Sheet1-Unnamed_191
Caption: genes from our previous work [12], which merges GWAS cataolg and OMIM disease genes (**Supplementary Dataset 1**)

Genes (5): ICOSLG, SULT2A1, CP, CREB1, CD226
Column: oncotarget-08-85136-s003.xls-Sheet1-Unnamed_192
Caption: genes from our previous work [12], which merges GWAS cataolg and OMIM disease genes (**Supplementary Dataset 1**)

Genes (6): NCAN, SHANK3, FOXP1, TYK2, FUT2, ATF2
Column: oncotarget-08-85136-s003.xls-Sheet1-Unnamed_193
Caption: genes from our previous work [12], which merges GWAS cataolg and OMIM disease genes (**Supplementary Dataset 1**)

Genes (7): SHANK3, TBP, FLI1, PPAN-P2RY11, CABLES2, SPTLC3, ZPBP2
Column: oncotarget-08-85136-s003.xls-Sheet1-Unnamed_194
Caption: genes from our previous work [12], which merges GWAS cataolg and OMIM disease genes (**Supplementary Dataset 1**)

Genes (9): ORMDL3, GPC5, PMS1, CBS, SHANK3, ANXA9, GATA5, APEX1, ICAM1
Column: oncotarget-08-85136-s003.xls-Sheet1-Unnamed_195
Caption: genes from our previous work [12], which merges GWAS cataolg and OMIM disease genes (**Supplementary Dataset 1**)

Genes (7): HBP1, STC1, MTG2, PRODH, CERS2, IKZF3, CEBPG
Column: oncotarget-08-85136-s003.xls-Sheet1-Unnamed_196
Caption: genes from our previous work [12], which merges GWAS cataolg and OMIM disease genes (**Supplementary Dataset 1**)

Genes (9): MYO9B, COMT, APOH, HRH3, STXBP6, SBNO2, NLRP7, SHANK3, BUB1B
Column: oncotarget-08-85136-s003.xls-Sheet1-Unnamed_197
Caption: genes from our previous work [12], which merges GWAS cataolg and OMIM disease genes (**Supplementary Dataset 1**)

Genes (8): NLRP2, GCKR, GGT1, FBXO46, LAMA5, SHANK3, PTGS2, PAPPA
Column: oncotarget-08-85136-s003.xls-Sheet1-Unnamed_198
Caption: genes from our previous work [12], which merges GWAS cataolg and OMIM disease genes (**Supplementary Dataset 1**)

Genes (8): HSPA8, BRCA2, TYMP, EML2, TUT7, NRXN1, KIR2DL1, GALC
Column: oncotarget-08-85136-s003.xls-Sheet1-Unnamed_199
Caption: genes from our previous work [12], which merges GWAS cataolg and OMIM disease genes (**Supplementary Dataset 1**)

Genes (8): GPR65, EHBP1, ARSA, LILRB4, KCNE2, SIN3A, NRXN1, SNRPD2
Column: oncotarget-08-85136-s003.xls-Sheet1-Unnamed_200
Caption: genes from our previous work [12], which merges GWAS cataolg and OMIM disease genes (**Supplementary Dataset 1**)

Genes (8): OR4A5, RORA, RASIP1, NRXN1, FN1, MBOAT7, CDK1, HCK
Column: oncotarget-08-85136-s003.xls-Sheet1-Unnamed_201
Caption: genes from our previous work [12], which merges GWAS cataolg and OMIM disease genes (**Supplementary Dataset 1**)

Genes (7): OSBPL2, NR3C2, DNMT3B, FADS1, PRODH, TFDP1, MRTFB
Column: oncotarget-08-85136-s003.xls-Sheet1-Unnamed_202
Caption: genes from our previous work [12], which merges GWAS cataolg and OMIM disease genes (**Supplementary Dataset 1**)

Genes (9): MTMR3, TANK, SOCS5, ERAP2, PRODH2, CD40, RPS21, DDIT3, CYP3A4
Column: oncotarget-08-85136-s003.xls-Sheet1-Unnamed_203
Caption: genes from our previous work [12], which merges GWAS cataolg and OMIM disease genes (**Supplementary Dataset 1**)

Genes (7): CDC73, MMP9, ADAMTS3, NYNRIN, ERAP2, POLA1, ABHD16B
Column: oncotarget-08-85136-s003.xls-Sheet1-Unnamed_204
Caption: genes from our previous work [12], which merges GWAS cataolg and OMIM disease genes (**Supplementary Dataset 1**)

Genes (8): ZFAT, MAPT, DNMT3A, ARFRP1, SNX5, PLTP, CPO, ENPEP
Column: oncotarget-08-85136-s003.xls-Sheet1-Unnamed_205
Caption: genes from our previous work [12], which merges GWAS cataolg and OMIM disease genes (**Supplementary Dataset 1**)

Genes (6): CCN2, SPTLC3, CEBPB, DENND1B, ITPKB, LRRC37B
Column: oncotarget-08-85136-s003.xls-Sheet1-Unnamed_206
Caption: genes from our previous work [12], which merges GWAS cataolg and OMIM disease genes (**Supplementary Dataset 1**)

Genes (7): ALPL, DNAJC27, ZNF831, GMPR, HDAC2, CREM, DNAJC5
Column: oncotarget-08-85136-s003.xls-Sheet1-Unnamed_207
Caption: genes from our previous work [12], which merges GWAS cataolg and OMIM disease genes (**Supplementary Dataset 1**)

Genes (8): EEF1A2, IGF2BP2, CTSZ, MAX, SUGP1, CRP, PLSCR5, CDKAL1
Column: oncotarget-08-85136-s003.xls-Sheet1-Unnamed_208
Caption: genes from our previous work [12], which merges GWAS cataolg and OMIM disease genes (**Supplementary Dataset 1**)

Genes (8): POLR1F, LHPP, CARD9, GMEB2, MXD1, APOC4, TNFRSF6B, LEF1
Column: oncotarget-08-85136-s003.xls-Sheet1-Unnamed_209
Caption: genes from our previous work [12], which merges GWAS cataolg and OMIM disease genes (**Supplementary Dataset 1**)

Genes (7): PRRC2A, SNAPC4, CBLN3, MDM2, LIME1, QSOX2, NSG2
Column: oncotarget-08-85136-s003.xls-Sheet1-Unnamed_210
Caption: genes from our previous work [12], which merges GWAS cataolg and OMIM disease genes (**Supplementary Dataset 1**)

Genes (5): POM121, DDC, KHNYN, SUMO1, SLC2A4RG
Column: oncotarget-08-85136-s003.xls-Sheet1-Unnamed_211
Caption: genes from our previous work [12], which merges GWAS cataolg and OMIM disease genes (**Supplementary Dataset 1**)

Genes (5): SALL3, H2AX, ZGPAT, POLR2B, AKR1C4
Column: oncotarget-08-85136-s003.xls-Sheet1-Unnamed_212
Caption: genes from our previous work [12], which merges GWAS cataolg and OMIM disease genes (**Supplementary Dataset 1**)

Genes (7): BACH2, HOXB7, SLC27A2, MGAT5, B3GALT4, ICOSLG, IPPK
Column: oncotarget-08-85136-s003.xls-Sheet1-Unnamed_213
Caption: genes from our previous work [12], which merges GWAS cataolg and OMIM disease genes (**Supplementary Dataset 1**)

Genes (6): ITLN1, IL13, SPIN1, ARRDC3, HOXC4, MAPK1
Column: oncotarget-08-85136-s003.xls-Sheet1-Unnamed_214
Caption: genes from our previous work [12], which merges GWAS cataolg and OMIM disease genes (**Supplementary Dataset 1**)

Genes (5): YDJC, JAK2, PCDH17, ZNF462, NOD2
Column: oncotarget-08-85136-s003.xls-Sheet1-Unnamed_215
Caption: genes from our previous work [12], which merges GWAS cataolg and OMIM disease genes (**Supplementary Dataset 1**)

Genes (5): TSACC, MEF2C, CCDC116, PPDPF, LEPR
Column: oncotarget-08-85136-s003.xls-Sheet1-Unnamed_218
Caption: genes from our previous work [12], which merges GWAS cataolg and OMIM disease genes (**Supplementary Dataset 1**)

Genes (5): PRPF6, SLCO1C1, RHBG, CLU, OSM
Column: oncotarget-08-85136-s003.xls-Sheet1-Unnamed_220
Caption: genes from our previous work [12], which merges GWAS cataolg and OMIM disease genes (**Supplementary Dataset 1**)

Genes (5): MTOR, EEF2KMT, MTMR3, TNS1, PTK6
Column: oncotarget-08-85136-s003.xls-Sheet1-Unnamed_221
Caption: genes from our previous work [12], which merges GWAS cataolg and OMIM disease genes (**Supplementary Dataset 1**)

Genes (5): RTEL1, GHRHR, ATF4, SMAD6, CASKIN1
Column: oncotarget-08-85136-s003.xls-Sheet1-Unnamed_222
Caption: genes from our previous work [12], which merges GWAS cataolg and OMIM disease genes (**Supplementary Dataset 1**)

Genes (5): SAMD10, HTATIP2, DLL3, PDE11A, HLA-C
Column: oncotarget-08-85136-s003.xls-Sheet1-Unnamed_225
Caption: genes from our previous work [12], which merges GWAS cataolg and OMIM disease genes (**Supplementary Dataset 1**)

Genes (5): ELOVL6, CDKN2A, MICA, SLC2A4RG, PSMG1
Column: oncotarget-08-85136-s003.xls-Sheet1-Unnamed_226
Caption: genes from our previous work [12], which merges GWAS cataolg and OMIM disease genes (**Supplementary Dataset 1**)

Genes (5): TBX2, PPP1CA, NOD2, SRMS, KCNN2
Column: oncotarget-08-85136-s003.xls-Sheet1-Unnamed_227
Caption: genes from our previous work [12], which merges GWAS cataolg and OMIM disease genes (**Supplementary Dataset 1**)

Genes (5): TNFRSF6B, NOD2, NOG, NXPH1, TLE3
Column: oncotarget-08-85136-s003.xls-Sheet1-Unnamed_229
Caption: genes from our previous work [12], which merges GWAS cataolg and OMIM disease genes (**Supplementary Dataset 1**)

Genes (5): ZNFX1, ARPC2, ELN, PPARG, TPD52L2
Column: oncotarget-08-85136-s003.xls-Sheet1-Unnamed_230
Caption: genes from our previous work [12], which merges GWAS cataolg and OMIM disease genes (**Supplementary Dataset 1**)

Genes (5): GIPC2, ATR, PPARG, PMEPA1, UCKL1
Column: oncotarget-08-85136-s003.xls-Sheet1-Unnamed_231
Caption: genes from our previous work [12], which merges GWAS cataolg and OMIM disease genes (**Supplementary Dataset 1**)

Genes (5): TP63, STIM2, ZGPAT, PPARG, IGF1R
Column: oncotarget-08-85136-s003.xls-Sheet1-Unnamed_234
Caption: genes from our previous work [12], which merges GWAS cataolg and OMIM disease genes (**Supplementary Dataset 1**)

Genes (5): UCP2, PPP1R3A, SDR16C5, ZNF512B, ADH5
Column: oncotarget-08-85136-s003.xls-Sheet1-Unnamed_235
Caption: genes from our previous work [12], which merges GWAS cataolg and OMIM disease genes (**Supplementary Dataset 1**)

Paper: PMC5689599 (part 4 of 4)
